Paper: PMC8311246
Source: Rummagene, which extracts columns of genes from supplementary tables. Genes are given as human symbols even where the study used another organism, and not in the table's order.

Column: etm-22-03-10432.nxml--Gene_abbreviation
Caption: in the database. Twenty of the 1190 downregulated genes by FasL are shown in **Table II**  The 20 genes most downregulated by FasL. P-values were detected by a paired t-testANGPTL7PIAS2LINC00310GDF5TBX22DCAF4L1KRT16OTTHUMG00000180314//RP1-193H18.2TAS2R40HEPACAM2CSMD1IQCA1LOC100996810//LOC283861FGFR2WDR65LOC253573PHLDB2PCDHAC2LOC100506629FAM66C
Genes (14): ANGPTL7 CFAP57 CSMD1 DCAF4L1 DRC11 FGFR2 GDF5 HEPACAM2 KRT16 PCDHAC2 PHLDB2 PIAS2 TAS2R40 TBX22
